Paper: PMC8683376
Source: Rummagene, which extracts columns of genes from supplementary tables. Genes are given as human symbols even where the study used another organism, and not in the table's order.

Column: 41556_2021_774_MOESM4_ESM.xlsx-SupplementalTable_S11-Unnamed_2
Caption: at 3 w.p.i., most changes occurred at distal regions. However, more sites displayed decreased (8,42**1**)  Supplementary Tables 1–12
Genes (6): MATN1, MPP4, PSMA7, NT5C2, MPP3, RPS6KB2

Column: 41556_2021_774_MOESM11_ESM.xlsx-Figure_7i-Unnamed_0; 41556_2021_774_MOESM11_ESM.xlsx-Figure_7j-Unnamed_0
Genes (8): IL17A, TNF, IL10, IFNB1, IL27, CCL2, IFNG, IL6

Column: 41556_2021_774_MOESM6_ESM.xlsx-Figure_2b-Unnamed_0
Genes (6): MATN1, RPS6KB2, NT5C2, MPP4, MPP3, MPP2

Column: 41556_2021_774_MOESM6_ESM.xlsx-Figure_2m-Unnamed_0; 41556_2021_774_MOESM6_ESM.xlsx-Figure_2m-Unnamed_15
Genes (5): IL34, TPO, IL6, EPO, KITLG

Column: 41556_2021_774_MOESM8_ESM.xlsx-Figure_4a-Unnamed_0; 41556_2021_774_MOESM8_ESM.xlsx-Figure_4a-Unnamed_15
Genes (10): CCL2, IL6, TNF, IL17A, IFNG, IL10, IL5, IL34, IL27, IFNB1
